Paper: PMC9318967
Gene lists read by software from the paper's tables and supplementary files (Rummagene). Names were converted to human gene symbols, whatever the organism studied; row order is not kept.

Column: ijms-23-07513.nxml--Gene_Name
Caption: related genes encoding TGs have been identified [39]. Their main features are summarized in **Table 1**  Mammalian TGs. For each isoenzyme, the gene name, protein name, main localisations, and main biological functions are listedTGM1TGM2TGM3TGM4TGM5TGM6TGM7FXIIIA1EPB42
Genes (8): TGM2, EPB42, TGM4, TGM6, TGM5, TGM3, TGM7, TGM1
